Source: Rummagene, which extracts columns of genes from supplementary tables. Genes are given as human symbols even where the study used another organism, and not in the table's order.

Genes (8): CHRNA3, CHRNA5, FAM13A, HHIP, MMP9, SOD3, TGFB1, TGFB2
Column: supplementary_file_greg_19-12-06_baz162.docx-2-Gene_symbol
Caption: consolidated GREG network consists of 2 778 332 nodes and 19 384 819 relationships. **Online supplementary material Table S1**  Click here for additional data file

Genes (7): CHRNA3, FAM13A, IL13, MMP9, SERPINA1, SOD3, TGFB1
Column: supplementary_file_greg_19-12-06_baz162.docx-3-Gene_symbol; supplementary_file_greg_19-12-06_baz162.docx-4-First_interactor_gene_containing_COPD-associated_SNP; supplementary_file_greg_19-12-06_baz162.docx-5-Gene_with_a_COPD-associated_SNP
Caption: consolidated GREG network consists of 2 778 332 nodes and 19 384 819 relationships. **Online supplementary material Table S1**  Click here for additional data file

Paper: PMC7018612
